Paper: PMC11142279 (part 4 of 6)
Gene lists read by software from the paper's tables and supplementary files (Rummagene). Names were converted to human gene symbols, whatever the organism studied; row order is not kept.

Column: media-7.xlsx-L6_Control_vs_Moderate-Gene_name
Genes (429): ABHD12, ABLIM1, ABR, ACADVL, ACAP3, ACTG1, ACTN4, ACTR1A, ADAM11, ADAP1, ADCY2, ADD1, ADD3, ADGRB2, ADGRB3, ADGRG1, ADGRL1, ADGRL3, AGBL4, AGT, AHCYL1, AKAP11, ALDH2, ALDOC, ANKS1B, APC2, APLP1, APMAP, APOE, AQP4, ARF1, ARF5, ARHGDIA, ARNT2, ARPC4, ARPP19, ARPP21, ASIC2, ASPH, ATL1, ATN1, ATP1A3, ATP1B2, ATP2B2, ATP5IF1, ATP5MC2, ATP6V0E2, ATP6V1F, ATP6V1G2, AUP1, BAIAP3, BCAS3, BEX2, BMPR2, BNIP3, BRWD1, BSCL2, BSG, C1orf115, CACNA1A, CACNA2D1, CACNG8, CALM3, CALR, CAMKK2, CAMTA1, CANX, CAP2, CAPNS1, CAPZB, CCDC88A, CCDC92, CD63, CD81, CDIP1, CELF2, CELF5, CHL1, CHN1, CHRM3, CIRBP, CLASP1, CLDN5, CLIP3, CLPTM1, CLSTN3, CNTNAP2, CPLX1, CRIP2, CRMP1, CRTC1, CSMD1, CSNK1E, CSRNP3, CST3, CTNNA2, CTXN1, CYRIA, DDAH1, DDB1, DGCR2, DHFR, DIRAS1, DMD, DOC2A, DOCK4, DPP10, DPP6, DSCAM, DTNA, DTNB, EDF1, EEF1A1, EIF1AX, EIF4G3, ELAVL3, ELAVL4, ENC1, ENTPD6, ERBB4, ERC2, FAM107A, FAM131A, FAM219A, FAU, FBXO44, FBXW7, FGFR3, FKBP2, FMN2, FOXP1, FRMD4A, FSCN1, FTL, FUS, FXYD7, GALNT17, GALNT9, GAP43, GAS7, GDF1, GDI1, GFAP, GJA1, GLG1, GLUD1, GNAI2, GNAS, GNB2, GNB5, GPC1, GPHN, GPR162, GPR37L1, GRIA1, GSN, GUCY1B1, H3-3B, HAGH, HFM1, HLA-A, HLA-E, HNRNPA1, HNRNPDL, HOPX, HPCA, HPCAL1, HS6ST3, HSP90B1, HSPA13, HSPE1, ID2, IFITM2, IFITM3, IGFBP7, INF2, IPCEF1, ITM2C, JMJD1C, JPH4, KALRN, KAZN, KBTBD11, KCNB1, KCNIP4, KCNMB4, KCNQ5, KIAA1191, KIF1A, KMT2A, LDB2, LRIG1, LRRC4C, LRRC7, LRRTM4, LUC7L, LYNX1, MACF1, MADD, MAG, MAGI2, MAP1LC3A, MAP4, MAPRE2, MAPRE3, MARCKSL1, MARK3, MAST3, MAZ, MBP, MCF2L, MEF2D, METRN, METTL26, MGST3, MLC1, MOBP, MORF4L1, MORF4L2, MPHOSPH8, MRPL41, MRPS21, MT-CYB, MT-ND2, MT-ND4, MT2A, NALF1, NAP1L3, NAPA, NAT14, NAV3, NCALD, NDRG2, NDUFA3, NDUFA5, NEBL, NF1, NFE2L1, NFIA, NGEF, NKAIN2, NLGN1, NLRP1, NOVA1, NPAS3, NPDC1, NPTXR, NR2F1, NRG3, NRN1, NRSN2, NRXN3, NSG2, NTM, NTRK2, NTRK3, NUAK1, NUCKS1, OGDH, OSBPL1A, PAK1, PAK3, PALM, PCBP1, PCDH9, PCDHGA1, PDE1A, PDE4B, PDZD2, PFDN2, PHACTR1, PHACTR3, PHYHIP, PITPNC1, PJA2, PKD1, PLCB1, PLEC, PLEKHA5, PLEKHB2, PLEKHM2, PPFIA2, PPP1R1B, PPP2CB, PPP2R1A, PPP2R2B, PPP3CA, PRDX1, PRKCA, PRKCE, PRRT2, PTGDS, PTK2, PTK2B, PTN, PTPA, PTPRD, PTPRF, PTPRG, R3HDM1, RAB11A, RAB3C, RABGAP1, RBFOX1, RBFOX2, RGS4, RGS7, RHEB, RIMS2, RNPS1, ROBO2, RPH3A, RPL10, RPL10A, RPL14, RPL18, RPL18A, RPL23A, RPL24, RPL29, RPL30, RPL35, RPL36A, RPL37, RPL6, RPS10-NUDT3, RPS14, RPS16, RPS18, RPS19, RPS2, RPS26, RPS27, RPS3, RPS5, RPS6KA2, RPS7, RTL8C, RUSC2, S100A13, S100B, SAMD8, SCG3, SCN3B, SEPTIN4, SERF2, SERPINE2, SGTA, SH3GLB2, SIK3, SIPA1L1, SIRPA, SKP1, SLC1A2, SLC1A3, SLC20A2, SLC39A10, SLC6A17, SLC6A7, SLC8A2, SLC9A6, SLCO5A1, SMYD3, SNCG, SOD2, SORBS1, SPIN1, SPOCK1, SPOCK2, SPPL3, SRCIN1, SREBF2, SRI, SRP14, SRPK2, STK25, STX1A, STXBP5L, SUB1, SUGP2, SV2A, SYBU, SYNE1, SYNPO, TACC1, TAGLN3, TAOK1, TBCB, TCEA2, TCEAL2, TCF4, TENM2, TERF2IP, TIMP3, TLN2, TMA7, TMBIM6, TMEM132A, TMEM9, TMSB4X, TNR, TNRC6A, TNRC6B, TOLLIP, TOM1L2, TPD52, TPD52L2, TPP1, TRIM9, TRMT112, TSC22D4, TSPYL2, TSPYL4, TTC3, TTYH1, TUBB2B, TXN, UBA1, UNC13A, USP11, USP22, VIM, VXN, WASL, WBP2, WDR82, WIPF2, YWHAE, ZFAND5

Column: media-7.xlsx-L6_Control_vs_Severe-Gene_name
Genes (811): ABAT, ABHD12, ABR, ACADVL, ACAP3, ACSL3, ACTB, ACTG1, ACTR1A, ACTR2, ADCY1, ADD1, ADGRB2, AGT, AK5, AKAP11, AKAP8L, AMPH, ANXA6, AP1M1, AP2M1, AP2S1, APBA2, APC2, APLP1, APLP2, APMAP, APOE, APOL2, APP, ARF1, ARF3, ARF5, ARHGDIA, ARHGDIG, ARHGEF7, ARHGEF9, ARL6IP1, ARL6IP5, ARL8B, ARNT2, ARPC4, ARPP19, ATCAY, ATL1, ATP1A1, ATP1A3, ATP1B1, ATP2A2, ATP2B1, ATP2B2, ATP5F1A, ATP5F1B, ATP5F1D, ATP5F1E, ATP5IF1, ATP5MC1, ATP5MC2, ATP5MC3, ATP5ME, ATP5MF, ATP5MG, ATP5MJ, ATP5MK, ATP5PF, ATP5PO, ATP6AP1, ATP6AP2, ATP6V0B, ATP6V0E2, ATP6V1A, ATP6V1B2, ATP6V1C1, ATP6V1D, ATP6V1E1, ATP6V1F, ATP6V1G2, ATP6V1H, ATP8A1, ATXN10, ATXN7L3, ATXN7L3B, AURKAIP1, B4GAT1, BAG6, BAIAP3, BASP1, BBLN, BCAP31, BEX1, BEX2, BEX3, BEX4, BEX5, BLCAP, BLOC1S1, BMERB1, BNIP3, BRWD1, BSCL2, BSN, C12orf57, C1orf115, C1orf216, CA11, CABP1, CADM3, CALM1, CALM2, CALM3, CALY, CAMK2G, CAMK2N1, CAMKK2, CAMKV, CANX, CAP2, CAPNS1, CCDC85B, CCDC92, CCK, CCM2, CCT7, CCT8, CD63, CD99L2, CDC42, CDC50A, CDIP1, CDIPT, CDK5R1, CDK5R2, CELSR2, CEND1, CFL1, CHCHD10, CHCHD2, CHGA, CHGB, CHL1, CHN1, CHST1, CIRBP, CKB, CLCN4, CLIP3, CLPTM1, CLSTN1, CLSTN3, CLTA, CLTB, CLTC, CLU, CNTN1, COPRS, COPS9, COX4I1, COX5A, COX5B, COX6A1, COX6B1, COX6C, COX7A1, COX7A2, COX7A2L, COX7B, COX7C, COX8A, COXFA4, CPLX1, CPLX2, CREG2, CRIP2, CRMP1, CSRNP3, CTXN1, CUTA, CX3CL1, CYC1, CYCS, CYFIP2, CYRIA, DAZAP2, DCTN1, DCTN2, DDB1, DDX24, DDX6, DGCR2, DHFR, DHX30, DIRAS1, DIRAS2, DKK3, DNAJC5, DNAJC6, DNER, DNM1L, DOC2A, DPP6, DPP7, DSE, DSTN, DYNC1H1, DYNLL1, DYNLL2, DYNLRB1, EDF1, EEF1A1, EEF1A2, EEF1G, EID1, EIF1AX, EIF3K, EIF4A2, ELAVL2, ELOB, ENC1, ENO2, ENTPD6, EPB41L1, EPB41L3, EPHB6, FAIM2, FAM131A, FAM168B, FAM171B, FAM217B, FAM219A, FAU, FBXL16, FBXO2, FBXW7, FEM1B, FEZ1, FHL1, FIS1, FKBP2, FKBP8, FLOT1, FRRS1L, FSCN1, FTH1, FUS, FXYD6, FXYD7, G3BP2, GABARAP, GABARAPL1, GABARAPL2, GABBR1, GABRA1, GABRB2, GABRD, GABRG2, GADD45GIP1, GALNT17, GALNT9, GAP43, GAPDH, GAS7, GDA, GDI1, GHITM, GLS, GNAS, GNB1, GNB2, GNG3, GOLM1, GOT1, GOT2, GPC1, GPM6A, GPR162, GPRASP1, GPS1, GPS2, GPX4, GRB2, GRIA2, GUCY1B1, GUK1, H3-3B, HABP4, HACD3, HAGH, HCFC1R1, HFM1, HIGD1A, HINT1, HK1, HLF, HNRNPA1, HNRNPA3, HNRNPDL, HNRNPK, HNRNPUL2, HOPX, HPCA, HPCAL1, HSP90AB1, HSPA13, HSPA8, HSPE1, HSPH1, ID2, IDS, INA, INPP5F, IPCEF1, IQSEC1, ISCU, ITFG1, ITM2B, ITM2C, JPH4, KBTBD11, KCNAB2, KCNB1, KCNJ3, KCTD2, KIAA0513, KIAA1191, KIDINS220, KIF1A, KIF21A, KIF3A, KIF5A, KIF5C, KIFAP3, KIFC2, KLC1, KLHDC3, LAMTOR4, LDHA, LGALS1, LGI3, LINGO1, LMO3, LMO4, LONRF2, LRPAP1, LUC7L, LY6E, LY6H, LYNX1, MACROH2A1, MADD, MAG, MAGED1, MAGED2, MAP1B, MAP1LC3A, MAP1LC3B, MAP2, MAP2K1, MAP4, MAPK1, MAPK9, MAPRE2, MAPRE3, MARCKSL1, MAST3, MATR3, MAZ, MDH1, MDH2, MEF2D, METTL26, MGST3, MICOS10, MICOS13, MIF, MLF2, MLLT11, MOAP1, MORF4L1, MORF4L2, MRFAP1, MRFAP1L1, MRPL41, MRPS21, MRTFB, MT1X, MTCH1, MTPN, MYL6B, MYO5A, MZT2A, MZT2B, NAA38, NACA, NAP1L1, NAP1L2, NAP1L3, NAPA, NAPB, NAT14, NCALD, NCDN, NCKAP1, NCKIPSD, NCOA7, NDFIP1, NDFIP2, NDRG3, NDRG4, NDUFA1, NDUFA11, NDUFA13, NDUFA2, NDUFA3, NDUFA5, NDUFAB1, NDUFB1, NDUFB10, NDUFB11, NDUFB2, NDUFB4, NDUFB7, NDUFB8, NDUFB9, NDUFC1, NDUFC2, NDUFS2, NDUFS3, NDUFS5, NDUFS7, NDUFV1, NECAB1, NEDD8, NEFL, NEFM, NELL2, NENF, NFE2L1, NGEF, NICOL1, NLRP1, NME1, NME1-NME2, NPDC1, NPTN, NPTX1, NPTXR, NRN1, NRSN2, NSF, NSG2, NTRK2, NUAK1, NUCKS1, NUCLEOLIN, NUDC, OAT, OAZ1, OCIAD1, OLFM1, OTUB1, P4HTM, PACSIN1, PAFAH1B1, PAFAH1B2, PAK1, PARK7, PCBP1, PCDHGA1, PCMT1, PCSK1N, PDP1, PDZD4, PEBP1, PEG3, PFDN2, PFDN5, PFN2, PGK1, PGM2L1, PGRMC1, PHPT1, PHYHIP, PHYHIPL, PI4KA, PIN1, PINK1, PIP4K2B, PITHD1, PJA2, PKM, PLD3, PLEKHB2, PNKD, PNMA1, PNMA2, PNMA8A, PNMA8B, POLR2I, POLR2L, PPIA, PPP1CB, PPP1R1B, PPP2CA, PPP2R1A, PPP3CA, PPP3CB, PRDX1, PRDX2, PRDX5, PREPL, PRKACB, PRKAR1A, PRKAR1B, PRKCB, PRNP, PRPF19, PRPF8, PRXL2A, PSAP, PSMA7, PSMB1, PSMB4, PSMB5, PSMC3, PSMC5, PSMD3, PSMD4, PTGDS, PTK2B, PTPA, PTPRN, PYGB, RAB11A, RAB11B, RAB2A, RAB3C, RAB6A, RAB6B, RABAC1, RABL6, RAC1, RAN, RAP1GAP, RASD1, RBX1, RCAN2, REEP5, RETREG2, REX1BD, RGS4, RHEB, RIMS3, RNASEK, RNF11, RNF187, RNPS1, ROGDI, ROMO1, RPH3A, RPL10, RPL10A, RPL13, RPL13A, RPL14, RPL15, RPL17-C18orf32, RPL18, RPL18A, RPL19, RPL23, RPL23A, RPL24, RPL26, RPL28, RPL29, RPL3, RPL30, RPL31, RPL32, RPL34, RPL35, RPL35A, RPL36A, RPL37, RPL37A, RPL38, RPL4, RPL5, RPL6, RPL7, RPL7A, RPL8, RPL9, RPLP1, RPLP2, RPS10-NUDT3, RPS14, RPS15, RPS16, RPS17, RPS18, RPS19, RPS20, RPS21, RPS23, RPS24, RPS26, RPS27A, RPS28, RPS3, RPS3A, RPS4X, RPS7, RPS8, RPS9, RPSA, RRAGA, RTL8C, RTN1, RTN3, RTN4, RUNDC3A, S100A13, S100A6, S100B, SAP18, SARAF, SCAND1, SCG3, SCG5, SCN1B, SCN2A, SCN3B, SCN8A, SCOC, SCRN1, SCYL1, SEC62, SELENOH, SELENOM, SELENOW, SEPTIN3, SEPTIN4, SEPTIN5, SEPTIN7, SERF2, SERINC1, SERINC3, SERPINI1, SESN1, SEZ6L2, SH3BGRL3, SH3GLB2, SIRPA, SKP1, SLC12A5, SLC22A17, SLC25A4, SLC25A6, SLC39A10, SLC6A1, SLC6A17, SLC6A7, SLC8A2, SLC9A6, SLCO5A1, SLIRP, SMAP2, SNAP25, SNCA, SNCB, SNCG, SNN, SNRNP70, SNRPD2, SNRPN, SNU13, SOD1, SOD2, SORL1, SPARCL1, SPCS1, SPIN1, SPINT2, SPOCK2, SPRYD3, SPTAN1, SRP14, ST8SIA3, STK25, STMN1, STMN2, STMN3, STMN4, STOML1, STUB1, STX1A, STXBP1, SUB1, SUGP2, SULT4A1, SUMO2, SUMO3, SV2A, SV2B, SYBU, SYN1, SYN2, SYNGR1, SYNGR3, SYNJ1, SYNPO, SYNPR, SYP, SYT1, SYT11, SYT13, SYT4, TAGLN3, TBCB, TBR1, TCEA2, TCEAL2, TCEAL4, TCF25, TERF2IP, THY1, TM2D3, TMA7, TMEM130, TMEM132A, TMEM151B, TMEM160, TMEM259, TMEM59, TMEM59L, TMEM9, TMSB10, TMSB4X, TMX4, TNK2, TOLLIP, TOMM20, TOMM7, TPD52, TPI1, TPM3, TPPP, TPRG1L, TRIM37, TRMT112, TSC22D1, TSPAN3, TSPAN7, TSPYL1, TSPYL2, TSPYL4, TTC3, TTYH1, TUBA1B, TUBA4A, TUBB, TUBB2A, TUBB2B, TUBB4A, TUBB4B, TUFM, TXN, UBA1, UBB, UBC, UBE2V2, UBL5, UBQLN2, UBXN6, UCHL1, UQCR10, UQCR11, UQCRB, UQCRC1, UQCRH, UQCRQ, USP11, USP22, VAMP2, VAPA, VCP, VDAC1, VDAC3, VPS28, VPS35, VSNL1, VXN, WASF1, WASL, WBP2, WDR47, WDR82, XRCC6, YPEL3, YPEL5, YWHAB, YWHAE, YWHAG, YWHAH, YWHAQ, YWHAZ, ZBTB18, ZFAND5, ZNF428, ZNF483

Column: media-7.xlsx-L6_Moderate_vs_Control-Gene_name
Genes (87): ACOT7, ATP1A1, ATP5F1E, ATP5PO, ATP6AP1, ATP6V0B, ATP6V0D1, ATP6V1A, B4GAT1, CCNI, CCT7, CHCHD2, CHGA, CHST1, CKB, CLDN11, COX5A, COX7A1, COXFA4, CSRP1, CTSD, CTSF, DCTN2, DHCR24, DNAJA1, DSE, EEF1A2, EFHD1, ERBIN, FEZ1, G3BP2, GDI2, GFOD1, GPR155, HLF, HSPA5, HSPA8, IRS2, KIF3C, LAMP2, LANCL1, MAP2K4, MAP7D1, MLF2, MOAP1, MT-ND6, NAA38, NCOA7, NDUFAB1, NDUFB11, NDUFV1, NISCH, PFKP, PINK1, PLP1, PNPLA6, PRKCZ, QDPR, QKI, RAB3A, RAB6B, RABAC1, RCN2, RETREG2, RHOB, RNF130, RNF187, RTN1, S100A6, SCD, SELENOP, SESN1, SLC25A4, SLC38A2, SLC44A1, SPAG9, SPP1, SYNPR, TEF, TF, TMEM245, TMOD2, TPRG1L, TSC22D3, TUBA1A, TUBA4A, UQCRC1

Column: media-7.xlsx-L6_Moderate_vs_Severe-Gene_name
Genes (826): ABAT, ABHD12, ABR, ACOT7, ACSL3, ACTB, ACTG1, ACTR1A, ACTR2, ADCY1, ADD1, AK5, AKAP11, AKAP8L, ALKBH5, AMPH, ANXA6, AP1M1, AP2M1, AP2S1, APBA2, APLP1, APLP2, APMAP, APOL2, APP, ARF1, ARF3, ARF5, ARHGDIG, ARHGEF4, ARHGEF7, ARHGEF9, ARL6IP1, ARL6IP5, ARL8B, ARNT2, ARPP19, ATCAY, ATL1, ATP1A1, ATP1A3, ATP1B1, ATP2A2, ATP2B1, ATP2B2, ATP5F1A, ATP5F1B, ATP5F1D, ATP5F1E, ATP5IF1, ATP5MC1, ATP5MC2, ATP5MC3, ATP5ME, ATP5MF, ATP5MG, ATP5MJ, ATP5MK, ATP5PF, ATP5PO, ATP6AP1, ATP6AP2, ATP6V0A1, ATP6V0B, ATP6V0E2, ATP6V1A, ATP6V1B2, ATP6V1C1, ATP6V1D, ATP6V1E1, ATP6V1F, ATP6V1G2, ATP6V1H, ATP8A1, ATP9A, ATXN10, ATXN7L3, ATXN7L3B, AURKAIP1, B4GAT1, BAG6, BAIAP3, BASP1, BBLN, BCAP31, BEX1, BEX2, BEX3, BEX4, BEX5, BLCAP, BLOC1S1, BMERB1, BNIP3, BSCL2, BSN, C12orf57, C1orf115, C1orf216, CA11, CABP1, CADM3, CALM1, CALM2, CALM3, CALY, CAMK2G, CAMK2N1, CAMKK1, CAMKK2, CAMKV, CAP2, CAPNS1, CCDC85B, CCK, CCM2, CCT3, CCT7, CCT8, CD47, CD63, CD99L2, CDC37, CDC42, CDC50A, CDH13, CDIP1, CDIPT, CDK5R1, CDK5R2, CELSR2, CEND1, CFL1, CHCHD10, CHCHD2, CHGA, CHGB, CHL1, CHN1, CHST1, CIRBP, CIT, CKB, CLCN4, CLIP3, CLSTN1, CLSTN3, CLTA, CLTB, CLTC, CNBP, CNRIP1, CNTN1, COPRS, COPS9, COX4I1, COX5A, COX5B, COX6A1, COX6B1, COX6C, COX7A1, COX7A2, COX7A2L, COX7B, COX7C, COX8A, COXFA4, CPE, CPLX1, CPLX2, CPT1C, CREG2, CTSF, CTXN1, CUTA, CX3CL1, CYC1, CYCS, CYFIP2, CYRIA, DAZAP2, DCTN1, DCTN2, DDX24, DDX6, DGCR2, DHCR24, DHFR, DHX30, DIRAS1, DIRAS2, DKK3, DMTN, DNAJA1, DNAJC5, DNAJC6, DNER, DNM1, DNM1L, DPP7, DPYSL2, DSE, DSTN, DYNC1H1, DYNLL1, DYNLL2, DYNLRB1, EDF1, EEF1A1, EEF1A2, EEF1G, EFR3A, EID1, EIF1AX, EIF3K, EIF4A2, ELAVL2, ELOB, ENC1, ENO1, ENO2, ENTPD6, EPB41L1, EPB41L3, EPHB6, FAIM2, FAM131A, FAM168B, FAM171B, FAM217B, FAM219A, FAU, FBXL16, FBXO2, FBXW7, FEM1B, FEZ1, FHL1, FIS1, FKBP1A, FKBP2, FKBP8, FLOT1, FRRS1L, FSCN1, FTH1, FUS, FXYD6, FXYD7, G3BP2, GABARAP, GABARAPL1, GABARAPL2, GABBR1, GABRA1, GABRB2, GABRD, GABRG2, GADD45GIP1, GALNT9, GAP43, GAPDH, GAS7, GDA, GDI1, GDI2, GHITM, GLS, GNAS, GNB1, GNG3, GOLM1, GOT1, GOT2, GPI, GPM6A, GPR162, GPRASP1, GPS1, GPS2, GPX1, GPX4, GRB2, GRIA2, GRIA3, GRINA, GSTP1, GUK1, H2AZ2, HABP4, HACD3, HAGH, HCFC1R1, HDGFL3, HIGD1A, HINT1, HK1, HLF, HNRNPA3, HNRNPDL, HNRNPK, HNRNPUL2, HPCAL1, HPCAL4, HSBP1, HSP90AB1, HSPA8, HSPE1, HSPH1, ID2, IDS, IGSF8, INA, INPP5F, IPCEF1, IQSEC1, ISCU, ITFG1, ITM2B, JPH4, KBTBD11, KCNAB2, KCNJ3, KCTD2, KIAA0513, KIAA1191, KIDINS220, KIF1A, KIF21A, KIF3A, KIF5A, KIF5C, KIFAP3, KIFC2, KLC1, KLHDC3, LAMTOR4, LANCL1, LDHA, LDHB, LGALS1, LGI3, LINGO1, LMO3, LMO4, LONRF2, LRPAP1, LY6E, LY6H, LYNX1, MACROH2A1, MADD, MAG, MAGED1, MAGED2, MAP1B, MAP1LC3A, MAP1LC3B, MAP2, MAP2K1, MAP2K4, MAPK1, MAPK9, MAPRE2, MAPRE3, MAPT, MARCHF6, MATR3, MDH1, MDH2, METTL26, MGST3, MICOS10, MICOS13, MIF, MLF2, MLLT11, MOAP1, MORF4L1, MORF4L2, MRFAP1, MRFAP1L1, MRPL41, MRPS21, MRTFB, MT1E, MT1X, MTCH1, MTPN, MYL6, MYL6B, MYO5A, MZT2A, MZT2B, NAA38, NACA, NAP1L1, NAP1L2, NAP1L3, NAPB, NCDN, NCKAP1, NCKIPSD, NCOA7, NDFIP1, NDFIP2, NDRG3, NDRG4, NDUFA1, NDUFA10, NDUFA11, NDUFA13, NDUFA2, NDUFA3, NDUFA5, NDUFAB1, NDUFB1, NDUFB10, NDUFB11, NDUFB2, NDUFB4, NDUFB7, NDUFB8, NDUFB9, NDUFC1, NDUFC2, NDUFS2, NDUFS3, NDUFS5, NDUFS6, NDUFS7, NDUFV1, NECAB1, NEDD8, NEFL, NEFM, NELL2, NENF, NFE2L1, NGEF, NICOL1, NLRP1, NME1, NME1-NME2, NMNAT2, NPTN, NPTX1, NPTXR, NRN1, NRSN2, NSF, NSG2, NUAK1, NUCKS1, NUCLEOLIN, NUDC, NUDCD3, OAT, OAZ1, OCIAD1, OLFM1, OPTN, OTUB1, P4HTM, PACSIN1, PAFAH1B1, PAFAH1B2, PAK1, PARK7, PCBP1, PCDHGA1, PCMT1, PCSK1N, PDP1, PDZD4, PEA15, PEBP1, PEG3, PFDN2, PFDN5, PFKP, PFN2, PGK1, PGM2L1, PGRMC1, PHPT1, PHYHIP, PHYHIPL, PI4KA, PIK3R1, PIN1, PINK1, PIP4K2B, PITHD1, PJA2, PKM, PLD3, PLEKHB2, PNKD, PNMA1, PNMA2, PNMA8A, PNMA8B, POLR2I, PPIA, PPP1CB, PPP2CA, PPP2R1A, PPP3CA, PPP3CB, PPP3R1, PRDX2, PRDX5, PREPL, PRKACB, PRKAR1A, PRKAR1B, PRKCB, PRKCZ, PRNP, PRPF19, PRPF8, PRXL2A, PSAP, PSD3, PSMA7, PSMB1, PSMB4, PSMB5, PSMC3, PSMC5, PSMD3, PSMD4, PTK2B, PTMS, PTOV1, PTPRN, PYGB, RAB11A, RAB11B, RAB2A, RAB3A, RAB3C, RAB6A, RAB6B, RABAC1, RABL6, RAC1, RAN, RAP1GAP, RASD1, RBX1, RCAN2, RCN2, REEP2, REEP5, RETREG2, REX1BD, RGS4, RHEB, RIMS3, RNASEK, RNF11, RNF187, RNPS1, ROGDI, ROMO1, RPH3A, RPL10, RPL13A, RPL14, RPL15, RPL17-C18orf32, RPL18, RPL18A, RPL19, RPL21, RPL22, RPL23, RPL23A, RPL24, RPL26, RPL27, RPL28, RPL29, RPL3, RPL31, RPL32, RPL34, RPL35, RPL35A, RPL36, RPL36A, RPL37, RPL37A, RPL38, RPL4, RPL5, RPL6, RPL7, RPL7A, RPL8, RPL9, RPLP1, RPLP2, RPS10, RPS10-NUDT3, RPS12, RPS13, RPS14, RPS15, RPS17, RPS18, RPS20, RPS21, RPS23, RPS24, RPS26, RPS27A, RPS28, RPS3A, RPS4X, RPS7, RPS8, RPS9, RPSA, RRAGA, RTL8C, RTN1, RTN3, RTN4, RUNDC3A, S100A6, SAP18, SARAF, SCAMP5, SCAND1, SCD, SCG3, SCG5, SCN1B, SCN2A, SCN3B, SCOC, SCRN1, SCYL1, SELENOH, SELENOM, SELENOW, SEPTIN3, SEPTIN5, SEPTIN7, SEPTIN8, SERF2, SERINC1, SERINC3, SERPINI1, SESN1, SEZ6L2, SH3BGRL3, SH3GL2, SH3GLB2, SKP1, SLC12A5, SLC17A7, SLC22A17, SLC25A3, SLC25A4, SLC25A6, SLC39A10, SLC6A1, SLC6A7, SLC8A2, SLC9A6, SLIRP, SMAP2, SNAP25, SNAP91, SNCA, SNCB, SNCG, SNN, SNRNP70, SNRPD2, SNRPN, SNU13, SOD1, SOD2, SORL1, SORT1, SPARCL1, SPCS1, SPINT2, SPOCK2, SPRYD3, SPTAN1, SRP14, ST8SIA3, STK25, STMN1, STMN2, STMN3, STMN4, STOML1, STUB1, STX1A, STXBP1, SUB1, SUGP2, SULT4A1, SUMO2, SUMO3, SV2A, SV2B, SYBU, SYN1, SYN2, SYNGR1, SYNGR3, SYNJ1, SYNPO, SYNPR, SYP, SYT1, SYT11, SYT13, SYT4, TAGLN3, TBCB, TBR1, TCEA2, TCEAL2, TCEAL4, TCF25, TERF2IP, TF, THY1, TM2D3, TM9SF2, TMA7, TMEM130, TMEM132A, TMEM151B, TMEM160, TMEM259, TMEM59, TMEM59L, TMEM9, TMOD2, TMSB10, TMSB4X, TMX4, TNK2, TOLLIP, TOMM20, TOMM7, TPD52, TPI1, TPM3, TPPP, TPRG1L, TRIM37, TRMT112, TSPAN3, TSPAN7, TSPYL1, TSPYL2, TSPYL4, TTC9B, TUBA1A, TUBA1B, TUBA4A, TUBB, TUBB2A, TUBB4A, TUBB4B, TUFM, TXN, TYRO3, UBA1, UBB, UBC, UBE2V2, UBL5, UBQLN2, UBXN6, UCHL1, UQCR10, UQCR11, UQCRB, UQCRC1, UQCRH, UQCRQ, UROS, USP11, USP22, VAMP2, VAPA, VCP, VDAC1, VDAC3, VPS28, VPS35, VSNL1, VSTM2L, VXN, WASF1, WASL, WBP2, WDR47, WDR82, XRCC6, YPEL3, YPEL5, YWHAB, YWHAE, YWHAG, YWHAH, YWHAQ, YWHAZ, ZBTB18, ZFAND5, ZNF428, ZNF483

Column: media-7.xlsx-L6_Severe_vs_Control-Gene_name
Genes (143): ADGRB3, ADGRL3, AGAP1, AGBL4, ARHGAP21, ASH1L, ATP1A2, ATXN1, AUTS2, CACNA1A, CACNA1B, CACNA1C, CACNA2D3, CACNB2, CADM1, CADM2, CCNI, CLDN5, CLIP2, CNTN2, CNTNAP2, CPEB3, CSMD1, CSRP1, CTNNA2, DIP2B, DLG1, DLG2, DLGAP2, DPP10, DSCAM, DST, EFHD1, EIF4G3, ERBB4, ERBIN, FAM107A, FAM171A1, FGF14, FLRT2, FMNL2, FOXP1, FRMD4A, FRMD5, GFAP, GJA1, GLUL, GPHN, GPR155, GPRC5B, HIPK2, HLA-B, HLA-E, HSP90AA1, HSPB1, IFITM2, IGFBP7, IL1RAPL1, IQCJ-SCHIP1, ITPKB, JMJD1C, KAZN, KCNIP4, KIAA0930, LAMP2, LARGE1, LRP1B, LRRC4C, LRRTM4, LSAMP, MACF1, MACROD2, MAGI1, MAGI2, MAP4K4, MGLL, MICAL3, MKLN1, MT-ATP6, MT-ATP8, MT-CO1, MT-CO2, MT-CO3, MT-CYB, MT-ND1, MT-ND2, MT-ND3, MT-ND4, MT-ND4L, MT-ND5, MT-ND6, N4BP2L2, NALF1, NAV3, NCAM2, NCOA1, NDRG1, NFIB, NFIC, NLGN1, NPAS3, NRG3, OPCML, PCDH9, PDE4B, PDE4D, PHACTR1, PIP4K2A, PITPNC1, PLEKHA5, PLP1, PRUNE2, PTPRD, PTPRG, PTPRK, PTPRT, QDPR, QKI, RALYL, RBFOX1, RIMS2, RORA, RYR2, SASH1, SELENOP, SLC1A3, SLC38A2, SLC44A1, SMYD3, SNTG1, SORBS1, SPP1, SPTBN4, SRSF11, STXBP5L, TENM2, TNRC6A, TNRC6B, UBE2E2, VIM, WWOX, ZBTB20, ZBTB7A

Column: media-7.xlsx-L6_Severe_vs_Moderate-Gene_name
Genes (178): ABLIM1, ACTN4, ADCY2, ADD3, ADGRB3, ADGRG1, ADGRL3, AGAP1, AGBL4, AHCYL1, ANKS1B, ARHGAP26, ASH1L, ASIC2, ATP1A2, ATXN1, AUTS2, BCAS1, BCAS3, CACNA1A, CACNA1B, CACNA1C, CACNA2D3, CACNB2, CADM1, CADM2, CAMK1D, CDC42BPA, CLDN5, CLIP2, CNTN2, CNTNAP2, CPEB3, CSMD1, CTNNA2, DIP2B, DLG1, DLG2, DLGAP1, DLGAP2, DMD, DOCK4, DPP10, DSCAM, DST, DTNA, EIF4G3, ELAVL3, ELMO1, ERBB4, ERBIN, FAM107A, FGF12, FGF14, FLRT2, FMN2, FMNL2, FOXP1, FRMD4A, FRMD5, FTL, GDF1, GFAP, GJA1, GLUL, GPHN, GPRC5B, HIPK2, HLA-B, HLA-E, HSP90AA1, HSPB1, IFITM2, IFITM3, IGFBP7, IL1RAPL1, IQCJ-SCHIP1, ITPKB, JMJD1C, KAZN, KCNIP4, KCNMA1, KCNQ5, LARGE1, LRP1B, LRRC4C, LRRTM4, LSAMP, MACF1, MACROD2, MAGI1, MAGI2, MAP4K4, MBP, MGLL, MICAL3, MKLN1, MT-ATP6, MT-ATP8, MT-CO1, MT-CO2, MT-CO3, MT-CYB, MT-ND1, MT-ND2, MT-ND3, MT-ND4, MT-ND4L, MT-ND5, MT-ND6, N4BP2L2, NALF1, NAV3, NCAM2, NCOA1, NDRG1, NDRG2, NEBL, NFIA, NFIB, NFIC, NKAIN2, NLGN1, NPAS3, NRG3, NRXN3, NTM, OPCML, PCDH9, PDE4B, PDE4D, PDZD2, PHACTR1, PIP4K2A, PITPNC1, PLCB1, PLEKHA5, PPP2R2B, PRUNE2, PTK2, PTPRD, PTPRG, PTPRT, QKI, R3HDM1, RALYL, RBFOX1, RGS7, RIMS2, ROBO2, RORA, RYR2, SASH1, SIK3, SIPA1L1, SLC1A2, SLC1A3, SLC20A2, SLC44A1, SLCO5A1, SMYD3, SNTG1, SORBS1, SPTBN4, SRSF11, STXBP5L, TBC1D5, TCF4, TENM2, TNRC6A, TNRC6B, TNRC6C, TUBB2B, UBE2E2, VIM, WWOX, ZBTB20, ZBTB7A

Column: media-7.xlsx-WM_Control_vs_Moderate-Gene_name
Genes (773): AARS1, ABAT, ABCA2, ABCA3, ABHD12, ABI2, ABR, ACADVL, ACAP3, ACO2, ACTB, ACTG1, ACTN4, ACTR1A, ADAM11, ADAP1, ADCY2, ADD1, ADD3, ADGRB2, ADGRG1, AGBL4, AGT, AHCYL1, AKAP11, AKAP6, AKAP8L, ALDH2, ALDOC, ANK3, ANKS1B, AP1M1, AP2M1, APBB1, APC2, APLP1, APLP2, APMAP, APOD, APOE, ARF1, ARF3, ARF5, ARHGDIA, ARL2, ARL6IP1, ARLN, ARNT2, ARPC4, ARPP19, ASPH, ASPNAT, ATL1, ATN1, ATP1A2, ATP1A3, ATP1B1, ATP1B2, ATP2A2, ATP2B2, ATP5F1D, ATP5IF1, ATP5MC2, ATP5MF, ATP5MK, ATP6V0A1, ATP6V0E2, ATP6V1B2, ATP6V1D, ATP6V1E1, ATP6V1F, ATP6V1G2, ATP8A1, ATXN7L3B, AUP1, AURKAIP1, BAALC, BAG6, BAIAP3, BCAP31, BCAS1, BCAS3, BEX1, BEX2, BEX3, BIN1, BLCAP, BMPR2, BNIP3, BRWD1, BSCL2, BSG, BSN, C14orf132, C1orf115, C9orf78, CABP1, CACNA1A, CACNA2D1, CADM3, CALM1, CALM2, CALM3, CALR, CALY, CAMK2B, CAMK2N1, CAMKK2, CAMTA1, CAMTA2, CANX, CAP2, CAPNS1, CAPZB, CCDC88A, CCDC92, CCK, CCND3, CCT3, CD81, CD99L2, CDC42, CDC42BPA, CDC50A, CDIP1, CDIPT, CDK5R1, CDK5R2, CEND1, CHCHD10, CHD5, CHL1, CHN1, CIRBP, CLASP2, CLDN5, CLDND1, CLIP3, CLPTM1, CLSTN1, CLSTN3, CLTB, CLTC, CLU, CNP, CNTN1, CNTN2, COX5B, COX6B1, COX7B, COX7C, COX8A, CPLX1, CPLX2, CRIP2, CRMP1, CRTC1, CRYAB, CSNK1E, CSRNP3, CST3, CTIF, CTSB, CTXN1, CXXC5, CYC1, CYFIP2, CYRIA, DCLK1, DCLK2, DDAH1, DDB1, DDX17, DDX6, DGCR2, DHFR, DHX30, DIRAS1, DLG2, DNAJB2, DNAJC5, DNER, DOC2A, DOCK4, DPP10, DPP6, DTNA, DTNB, DYNC1I1, DYNC1LI2, DYNLL2, DYNLRB1, EDF1, EEF1A1, EEF1B2, EEF1D, EEF1G, EFHD1, EIF1, EIF1AX, EIF4A2, EIF5, ELAVL3, ELOB, ENC1, ENO2, ENTPD6, ERI3, FAIM2, FAM107A, FAM131A, FAM219A, FAU, FBXL16, FBXO44, FBXW7, FGFR3, FIS1, FKBP2, FKBP8, FMN2, FOXP1, FSCN1, FTH1, FTL, FUS, FXYD6, FXYD7, GABARAP, GABARAPL2, GABRD, GADD45GIP1, GALNT17, GALNT9, GAP43, GAS7, GDF1, GDI1, GFAP, GHITM, GIT1, GLG1, GNAI2, GNAQ, GNAS, GNB1, GNB2, GPC1, GPM6B, GPR162, GPR37L1, GPS1, GRB2, GRM3, GRM5, GSN, GUCY1B1, GUK1, H3-3B, HAGH, HERC1, HFM1, HIGD1A, HINT1, HK1, HLA-A, HLA-E, HMGB1, HNRNPA1, HNRNPA2B1, HNRNPA3, HNRNPC, HNRNPDL, HNRNPK, HNRNPU, HOPX, HPCA, HPCAL1, HSBP1, HSP90AB1, HSP90B1, HSPA13, HSPB1, HSPE1, ID2, IDS, IFITM2, IFITM3, IGFBP7, INF2, INPP5F, IPCEF1, IQSEC1, ITM2C, ITPK1, ITPKB, JMJD1C, JPH4, JUND, KALRN, KBTBD11, KCNB1, KCNMB4, KIAA1191, KIF1A, KIF5C, KIFC2, KLC1, LAMP1, LAMTOR4, LDB2, LDHA, LGI3, LIMCH1, LINGO1, LRIG1, LRPAP1, LUC7L, LY6E, LYNX1, MACF1, MACROH2A1, MADD, MAG, MAGED2, MAGI2, MAL, MAP1LC3A, MAP1LC3B, MAP2K2, MAP4, MAPK8IP1, MAPK8IP3, MAPK9, MAPRE2, MAPRE3, MARCKSL1, MARK3, MAST3, MAZ, MBP, MCF2L, MEF2C, MEF2D, METRN, METTL26, MGST3, MICOS10, MIF, MLC1, MOBP, MORF4L1, MORF4L2, MRFAP1, MRFAP1L1, MRPL41, MRPS21, MT-ND3, MT1E, MT1X, MT2A, MTCH1, MTURN, MYL12B, MYL6, MZT2A, MZT2B, NACA, NAP1L1, NAP1L3, NAP1L4, NAPA, NAT14, NBL1, NCALD, NCAM1, NCKAP1, NCOR2, NDFIP1, NDRG1, NDRG2, NDRG4, NDUFA13, NDUFA2, NDUFA3, NDUFA5, NDUFB8, NDUFC2, NDUFS3, NDUFS5, NDUFS7, NECAB1, NEDD8, NENF, NF1, NFASC, NFE2L1, NFIC, NGEF, NKAIN2, NLRP1, NME1, NOVA1, NPAS3, NPDC1, NPTXR, NRN1, NRSN2, NRXN3, NSG2, NTM, NTRK2, NTRK3, NUAK1, NUCKS1, NUCLEOLIN, OAZ1, OGDH, OLFM1, OSBPL1A, OTUB1, PACS2, PACSIN1, PAK1, PAK3, PALM, PARK7, PCBP1, PCDH9, PCDHGA1, PCM1, PCSK1N, PDE1A, PDE2A, PDE4B, PDXK, PDZD4, PFDN2, PFDN5, PHACTR3, PHYHIP, PI4KA, PICALM, PIP4K2A, PIP4K2B, PITPNC1, PJA2, PKD1, PKM, PKP4, PLCB1, PLD3, PLEKHA5, PLEKHB1, PLEKHB2, PLEKHM2, PLP1, PNKD, PNMA8B, POLR2I, POLR2L, PPFIA2, PPP1CB, PPP1R1B, PPP2CA, PPP2CB, PPP2R1A, PPP2R2B, PPP3CA, PRDX1, PREPL, PREX1, PRKACB, PRKAR1B, PRKCA, PRNP, PRPF8, PRRC2B, PRRT2, PRXL2A, PSAP, PSD, PSIP1, PSMB1, PSMD3, PTGDS, PTK2, PTK2B, PTMA, PTN, PTOV1, PTP4A2, PTPA, PTPRD, PTPRF, PTPRG, PTPRN, PYGB, R3HDM1, RAB11A, RAB11B, RAB11FIP4, RAB2A, RAB3C, RAB40B, RABGAP1, RABL6, RAC1, RACK1, RANGAP1, RAP1GAP, RBFOX1, RBFOX2, RBX1, REX1BD, RGS4, RGS7, RHBDD2, RHEB, RHOA, RIMS3, RNF220, RNPS1, ROGDI, RPH3A, RPL10, RPL10A, RPL11, RPL12, RPL13, RPL13A, RPL14, RPL15, RPL17-C18orf32, RPL18, RPL18A, RPL19, RPL21, RPL22, RPL23, RPL23A, RPL24, RPL26, RPL27A, RPL28, RPL29, RPL3, RPL30, RPL31, RPL32, RPL34, RPL35, RPL35A, RPL36, RPL36A, RPL37, RPL37A, RPL38, RPL4, RPL5, RPL6, RPL7, RPL7A, RPL8, RPL9, RPLP0, RPLP1, RPLP2, RPS10, RPS10-NUDT3, RPS11, RPS12, RPS13, RPS14, RPS15, RPS16, RPS17, RPS18, RPS19, RPS2, RPS20, RPS23, RPS24, RPS25, RPS26, RPS27, RPS27A, RPS28, RPS29, RPS3, RPS3A, RPS4X, RPS5, RPS6, RPS6KA2, RPS7, RPS8, RPS9, RPSA, RTL8C, RUFY3, RUNDC3A, RUSC2, S100A13, S100B, SAMD8, SAP18, SARAF, SCARB2, SCD5, SCG3, SCN1B, SCN2B, SCN3B, SCOC, SCRN1, SCYL1, SEC62, SELENOM, SELENOW, SEPTIN3, SEPTIN4, SEPTIN5, SERF2, SERPINE2, SEZ6L2, SGTA, SH3GLB2, SHTN1, SIK3, SIPA1L1, SIRPA, SIRT2, SKP1, SLC12A5, SLC1A2, SLC1A3, SLC20A2, SLC22A17, SLC25A6, SLC39A10, SLC6A17, SLC6A7, SLC8A2, SLC9A6, SLCO5A1, SNAP25, SNCA, SNCB, SNCG, SNRNP70, SNRPN, SNU13, SNX3, SOD1, SOD2, SON, SORBS1, SPCS1, SPIN1, SPINT2, SPOCK1, SPOCK2, SPPL3, SPTAN1, SPTBN1, SQSTM1, SRCIN1, SRI, SRP14, SRPK2, ST13, ST8SIA3, STK25, STMN1, STMN3, STMN4, STOML1, STX1A, STXBP1, SUB1, SUGP2, SULT4A1, SUN2, SV2A, SV2B, SYBU, SYN1, SYNPO, SYT11, TACC1, TAFA5, TAGLN3, TAX1BP1, TBCB, TCEA2, TCEAL2, TCEAL4, TCF4, TENM2, TERF2IP, THRA, THY1, TIMP3, TMA7, TMBIM6, TMEM130, TMEM132A, TMEM259, TMEM59, TMEM59L, TMEM9, TMSB4X, TNK2, TNRC6C, TOLLIP, TOM1L2, TOMM7, TPD52, TPD52L2, TPP1, TPT1, TRIM9, TRMT112, TSC22D1, TSC22D4, TSPAN7, TSPYL1, TSPYL2, TSPYL4, TTC3, TTLL7, TTYH1, TUBA1A, TUBA1B, TUBB2A, TUBB2B, TUBB4A, TUBB4B, TXN, TYRO3, UBA1, UBA52, UBB, UBC, UBE2B, UBE2L3, UBL5, UBXN6, UNC13A, UQCR10, UQCRB, UQCRH, USP11, USP22, VAMP2, VDAC3, VPS28, VSNL1, VXN, WASL, WBP2, WDR82, WNK1, XRCC6, YPEL3, YWHAE, YWHAQ, YWHAZ, ZEB2, ZER1, ZFAND5, ZFTRAF1
